Paper: PMC12171222
Source: Rummagene, which extracts columns of genes from supplementary tables. Genes are given as human symbols even where the study used another organism, and not in the table's order.

Column: fnagi-17-1588920.nxml-Table_1-DUBs
Genes (12): BRCC3, CYLD, OTUD1, TNFAIP3, UCHL1, USP14, USP16, USP22, USP25, USP30, USP4, USP8

Column: fnagi-17-1588920.nxml-Table_1-Substrate
Genes (8): KEAP1, MFN2, NCOA4, NLRP6, PTEN, SIRT1, TAB2, TLR4
